Gene lists read by software from the paper's tables and supplementary files (Rummagene). Names were converted to human gene symbols, whatever the organism studied; row order is not kept.

Genes (1310): HAVCR2, VIPR2, LPXN, CCL20, BASP1, H2AC16, SLAMF9, SEPTIN6, CLEC4C, CD63, STX11, EMP3, RUNX3, TAMALIN, VAMP5, PSD3, RANBP2, KCNJ5, DSTN, CMPK2, SLC12A2, SLC18B1, FTH1, TNFAIP2, RAB11FIP1, CCNB2, ICAM1, CDK6, GNA15, INPP4A, EPAS1, CYFIP2, SERPINB1, TIFAB, DUSP5, CEBPA, CKB, PAK1, ID2, RHOF, PLXNA4, CA2, JCHAIN, ODC1, ERICH1, APP, LCP2, XCR1, STAT1, ALCAM, GSN, HLA-DOB, DCK, RAB7B, IL1A, PID1, CXCL12, CCL2, TREM2, SMPD3, FRMD4A, MYBL1, CCDC34, LIMS1, IFIT2, PDPN, P2RY13, IDO1, FLT3, CMKLR1, SELPLG, H1-10, ST3GAL5, STK4, GAPDH, TMEM158, GBP5, ETS1, TRABD2A, KCTD12, DDIT3, GPNMB, LILRB5, CDKN2D, CCL8, ZFP36L2, ATP1B3, ISG20, USP1, PLAAT3, SIDT1, MDM2, FLT1, GPM6B, KLF4, EIF4E, CHST2, ZFP36, SOX4, SLC1A4, PALM2AKAP2, SERPINE2, CTHRC1, USP12, SLAMF1, PIM1, MYBL2, SERPINB2, TNFSF4, KANK1, KLF2, RHOU, FCGR2B, S100A8, FCGR3A, PMP22, HSP90AA1, TLR4, METTL1, ZEB1, LGALS3, CLEC4A, IGSF21, SPRED2, PMEPA1, JAKMIP2, SLC40A1, ECE1, FCGBP, BTG1, TPM2, PDGFB, SELENOM, GPR157, BHLHE41, PXDC1, OAS2, GNAO1, TUBA1A, HLX, SLC16A10, SATB1, RIPK2, TPX2, CXCL1, CSF2RA, HES4, TNFAIP3, ABCC5, SMIM3, WEE1, ACOT7, CCRL2, SUSD1, VSIG4, MLANA, KLF6, CEBPB, CALCRL, TOX2, H2AC11, HRH1, C12orf75, SPN, UHRF1, ARL4C, MMP1, LGMN, MGST3, STAT5A, PDCL3, IL10, MME, CREB5, SERINC5, CCND3, ANKH, PPM1K, SAP30, PPFIBP1, PLIN2, LST1, HMGN2, SEL1L3, MAFF, GPR155, IGFBP3, CORO1C, HOMER2, CD86, HMGCS1, ANXA1, REL, UBE2S, GPRC5A, FOXN2, POGLUT1, CCL3L1, CLIC3, TAF9, FRY, WDFY4, SLC39A8, KIF4A, MIMS2, H2AC12, TNIP3, CCL4, ERRFI1, EIF2AK2, NDUFC2, LGALS2, JAML, HLA-DQB2, CKAP2, OAS1, HERC5, MYADM, TMSB10, CLEC5A, NCOA7, GZMB, DNAJC14, CR1, HEY1, SLC5A3, TNFRSF11A, ITGB7, PLCD1, TNFRSF18, SCARB2, MRC1, CXCL3, ECM1, IL1R1, CTSS, PHLDA2, ANKRD33B, GAPT, INPP5F, KIF11, LILRB2, PHACTR1, P2RX7, ACKR3, NSMCE3, RCAN1, RPS3, MAP3K8, SDC3, FCGR3B, SLC11A1, HSPA8, SLC2A1, CENPM, IL6, SPECC1, CAMK1, SUCLG1, TCEAL9, B3GNT2, PTGER4, BICDL1, PLA2G7, APOC1, S100A12, YPEL5, SLC25A37, HCAR3, FMNL2, BNIP3, RRM2, LAMB3, HBEGF, GADD45A, THEMIS2, CADM1, FILIP1L, FYN, ACSL1, ICAM4, CCT2, PPIF, GRN, CD40, IFRD1, EZR, TYMP, SMC4, CTSB, FN1, PLEKHG2, CREB3L2, XBP1, NFIA, SLC7A8, EDN1, CDCA5, NLRP3, TSC22D1, LMNA, NRP2, KPNA2, AOC1, ACP2, CD68, TOX, TMEM176A, MTHFD2, ARL5B, CRYBG1, THAP2, DNASE1L3, NET1, IRF4, TNFSF13B, SLA, MCC, CFD, PCNA, FFAR2, MAN1A1, SYTL3, BRCA2, SDC4, MSANTD3, DACH1, JDP2, SLC32A1, TNFAIP8, FAM20C, MITF, MYLIP, CPM, STAB1, SNAPC1, CRIP1, NIBAN1, IL1R2, MKNK2, REV3L, LAMP5, PPP1R14A, COL11A1, SAMSN1, CENPK, CPNE3, HSPE1, ZC3HAV1, CAMK2D, RPS18, HMGA1, IRAK2, TMEM150C, S100A6, TRAF4, WLS, DUT, OSM, ITGA5, TNS1, TUBB, SORBS2, IFIT3, FABP5, BID, CERS6, SLC2A3, GLUD1, CYP46A1, DERL3, SOCS1, DSG2, JUNB, S100A4, IL3RA, LDHA, RBBP8, SELENOP, BCL11A, DNAJB9, CDKN1A, PPBP, SAC3D1, GAL3ST4, CDKN1C, IFI6, STARD4, CST3, ANXA6, KIFC1, CCDC68, SYAP1, MX1, IFITM1, CENPF, EIF4A3, CD52, PGM2L1, CDK4, LY9, HSP90B1, OASL, KMO, IL1B, ENPP1, FANCI, HSPD1, KIF2C, GLRX, COL1A2, DRD4, FGL2, NR4A2, TYMS, DUSP1, MCM7, NFAT5, LRG1, CH25H, SHD, ETV3, DLGAP5, GCSAM, GPAT3, FLNB, SOCS2, APOBR, HS3ST3B1, PIK3IP1, SEMA6B, HK2, POLR1F, BIRC3, MIF, IFITM3, DNASE2, CXCL8, USP53, MCEMP1, CHPF, DDIT4, IL18BP, NIBAN3, GBP2, GNL3, TCTN3, HSPA1A, RDX, CCR1, H3C4, IL23A, TSPAN13, LRRC25, AGO2, PROK2, H2AC6, MKI67, DHFR, C11orf96, MS4A6A, PHACTR4, LAT2, SELENOK, UBE2T, HLA-DQA2, KRTAP19-1, IFITM2, CD1E, RGCC, CCL3, CST7, AREG, KDM2B, TXNIP, CCR6, DUSP2, DNAJB4, CSKMT, FADS1, NFKBIA, NEDD4L, BAG3, C3, MT1G, NT5E, SCN9A, SLCO2B1, MRPS6, TFRC, PDE4DIP, OTUD1, LIMCH1, DEPDC1, ASF1B, PACSIN1, MGST1, IL20, C1orf54, CCDC186, UBE2C, CLEC2B, APOE, KCNK10, PLK1, CD276, NUB1, TJP2, CXCR4, RRP12, PPP1R14B, CFP, TREM1, QPCT, SLAMF7, RGS10, ARHGAP10, AQP9, TVP23A, IFI30, ABHD5, MFSD12, PLEK, IL6R, CHEK1, PTGS2, CTSD, KNL1, KCNMA1, CDK2, GNG11, VASH2, C1orf162, RND3, JPT1, CCL7, MIMS1, ANLN, SINHCAF, VMO1, RRAD, KCNK6, PDE4B, CD5, PRAME, CBFA2T3, TET2, HLA-DRA, ESCO2, GPR153, MCM5, EPSTI1, CD1C, AEBP1, KRT14, HSPH1, CCL22, TUBA1B, TNFAIP6, BCL2L14, IL32, CCNA2, HELLS, BCAS2, IFI44L, APOBEC3A, DNAJA4, CXCR3, AKR1C3, TNFSF13, ME1, TCHH, CCL19, ADRA2B, ATP8A1, DAPP1, SERPINF1, SH3BP4, AURKA, CBR3, RBP1, SERPINB9, TCF4, ADM, TMIGD3, THBS1, H1-4, ST3GAL4, VMP1, GBP4, PADI2, HSPA5, DEPP1, CDYL, SPRY1, DAB2, ADIRF, TLR2, EMP2, NCCRP1, CAPG, RNF144B, TRIB1, NCEH1, ZC3H12A, SEC61B, CCDC69, IL4I1, COLEC12, SLC41A2, CD163, PPP1R3B, PTCRA, USP38, FBXO34, CCSER1, PLEKHA5, TK1, P2RY6, BCAT1, EHD1, PDK4, CDC42EP3, CTSC, CUL1, ZFAT, H2AX, PTGDS, FCGR2A, HLA-DPA1, OPTN, HMSD, BIRC5, CPVL, CXCL9, CD93, IGSF3, MAFB, HSPB1, AURKB, S100B, TUBB6, CD320, ATF3, SOD2, PNP, MALT1, TUBA4A, NEK8, P2RY10, HERPUD1, ZBTB18, CDKN3, DIAPH3, ZBTB10, FCN1, PTGIR, MCM4, HMGB2, ETHE1, PMAIP1, CTSL, HACD3, RASSF4, IKZF1, APOL6, PLD3, ARRDC3, CKAP2L, SNX10, C3AR1, PIM2, MTHFR, SPP1, MMP19, RGS1, FAM107B, GBP1, RALA, TUBA1C, RGS13, CYBB, CSF1, MCM3, BZW2, PRKD3, HCAR2, APOL3, ZFHX3, CXCL2, PALLD, RAPGEF2, CCR7, MMP10, GPR34, SLC2A6, TGFBI, ENPP4, CRYAB, HES1, S100A13, SGO1, CCL17, PTTG1, AHR, BRCA1, MAP4K4, TCL1A, SPIB, PRNP, FCGR1A, AIF1, ANPEP, CNOT6L, C2, CYP2S1, RUNX2, CRLF2, ALDH2, EGLN3, NR3C1, RHOB, SDC2, UPP1, USP36, GIMAP5, TPCN1, LPAR6, NRP1, NEDD9, KIF2A, TACSTD2, CKS1B, SDF2L1, CALU, RIPOR2, GPR65, BCL6, SNX3, TNF, HILPDA, EZH2, CBX4, NDRG1, CCNB1, RNASE1, MMP14, PROC, IL18R1, GPR171, STMN1, FYTTD1, STC1, KLF3, ADAM19, SPON2, H1-2, FAM111B, LY75, IRF1, TFPI2, FAM111A, CDK5R1, TOB1, FSCN1, NEU1, DIPK2A, CD69, GIMAP4, OXCT2, PLAUR, ZWINT, SHCBP1, OLR1, ATP1A1, E2F1, CCN3, H1-0, NFKB1, SQLE, RETN, GOLIM4, EPHB1, CEMIP2, TMSB4X, VDR, ST8SIA4, TNFRSF4, NRG1, VIM, IRS2, UBE2J1, TENT5A, SCD, PTX3, DUSP6, CTTN, MMP9, DPP4, CREM, CXCL5, TRAF1, SLFN5, RSAD2, RUBCN, UBL3, KRT5, TIPARP, LILRA5, INTS6, NUSAP1, PLK2, TBC1D4, MT1X, FUT7, CDC20, ACTN1, MCOLN2, THBD, SULF2, WARS1, NABP1, LIPA, FTL, CD2AP, H2BC9, CSTB, KHDRBS3, PLD4, IL18, ALPK2, HLA-DQA1, DUSP4, TNFSF15, LY6E, FUCA1, FOSB, DNAAF1, NUPR1, KLF10, PCLAF, FCER1A, SMIM5, CD28, HMOX1, CCL13, SELL, SLC25A44, ANGPTL4, IGSF6, EDARADD, OLFML2B, CD163L1, CREG1, NUCB2, TPRA1, TAP1, HSPA6, ERN1, CCNE2, GLUL, JUN, GCNT2, ABL2, POLB, FMN1, SERPINA1, SLC35F3, TMEM8B, LIME1, EBI3, VCAN, PPA1, RAMP1, PCDH9, TMEM37, CHML, ARID5B, PRDM1, TSPYL2, SUSD3, SDS, PHLDA1, IL1RN, CLEC11A, SESTD1, VEGFA, CARD16, PKIB, TYRP1, CHMP1B, C5AR2, COXFA4L3, TNFSF10, ENPP2, IFI27, HVCN1, MAP1A, EREG, A2M, SAMD9L, RGS18, RFLNB, LYZ, FXYD2, TFPI, SLC43A3, HMG20B, PILRA, CXCL13, MT2A, NOPCHAP1, SESN3, ZFAND5, CCDC71L, PRC1, JAK2, PLIN5, NDUFS8, GEM, GAS7, DAAM1, RPLP1, NRARP, IRF7, GM2A, NFATC1, SPATS2, NEFH, IDI1, CD9, RGS2, LDLRAD4, ATP13A3, KATNBL1, NAA25, ASPM, SGO2, AUTS2, GLA, IFIH1, PELI1, ATF7IP2, RASD1, FPR3, FOLR2, CCL5, SLC7A5, PTPRS, NRIP3, HMMR, S1PR1, C12orf57, INSIG1, MARCKSL1, MREG, PIKFYVE, B3GNT5, H3C2, BCL7A, EOLA1, DNAJB1, CD84, PMEL, KYNU, ZFAND2A, GJB2, CD48, GADD45G, CRYM, CD83, LHFPL2, TIMP1, IKZF2, CXCL11, BTG2, TAGAP, MTSS1, WNT10A, GLS, CITED1, NAAA, IGF1, BCL2A1, IFIT1, SLC12A7, LYST, MAP2K1, SORL1, INSM1, PPP1R16B, LRRC26, FPR2, TRIM25, SCAMP5, MIS18BP1, MNDA, AP1S2, CX3CR1, TP53BP2, TMEM106C, ENTPD1, IFI35, PKP2, ANKRD28, MSR1, GGT5, FOS, NCAPG, CEBPD, TUBB2B, WDFY2, IL7R, PLTP, GCH1, HTRA1, COBLL1, IRF8, NR4A1, NCF1, NPL, EMP1, MS4A4A, CCND1, SLC1A3, PRDX1, MGAT4A, EGR3, PAG1, SERPING1, SLCO4A1, FNIP2, POU2F2, TOP2A, LMNB1, LGALS1, BCL2L11, BLVRB, ID1, AXL, PAPSS2, SGK1, NR4A3, FLNA, CD109, LAMP3, PLAT, SLC7A11, CLEC9A, LPIN1, P2RY14, DUSP10, CCDC50, MGLL, LACC1, AOAH, RFTN1, INHBA, CTSZ, SRGN, CSF1R, PSIP1, SERINC2, KDM5B, IL1RAP, NUF2, C1QA, C5AR1, HDAC9, CSTA, NDE1, C1QC, TNFRSF9, ATF5, TXNRD1, NR1H3, PBX3, FAM110A, ADGRE2, SAT1, MDK, IL15, RHOQ, MYCL, TGIF1, FNBP1, CITED2, RGL1, EGR2, MARCKS, CLEC12A, COL1A1, IER5, NFKBID, TMX4, RBBP6, GAS2L3, LILRA4, HLA-DRB1, HPGD, ADAMDEC1, ABCA1, TMEM107, GTSE1, SELENOS, NDRG2, ITM2C, SLC20A1, LSP1, MT1F, PLAC8, IDH3A, MAF, NME8, SIRAL2, CMTM2, TKTL1, MMP12, RIGI, MT1E, RPS27L, SEMA4A, G0S2, CD72, IFI44, CCNG2, GALNT4, DBI, SYNE1, XAF1, SIGLEC1, PSTPIP2, ERO1B, LRR1, CYTIP, FYB1, CKLF, H2AZ1, CDK1, ATP1B1, LDLR, SLC38A1, ADAM12, PRKDC, IER2, HSPA1B, GK, ZFP36L1, STEAP4, IGFBP7, RRBP1, ADORA2A, LTB, NUDT4, CENPE, FCGRT, FOXP1, LGALS3BP, KIF20B, H1-5, F13A1, TXN, CRIP2, CSF3, CD70, MYC, H4C3, CYB561A3, CEP55, TCOF1, GPR183, CSF2RB, EGR1, KLHDC8B, ATAD2, LPL, PDE7A, FPR1, HSP90AB1, SCT, JMY, KIF23, STK17B, ALOX5AP, CYP51A1, SERTAD1, ATP6V1B2, FAM20A, ANKRD37, PCNX4, DMXL2, SERPINE1, H1-3, ABCG1, MX2, SIAH2, STAP1, PLAAT4, MZB1, LMTK1, TRMT6, ZNF331, S100A10, SEMA7A, TM4SF1, CCL18, ITGB8, LAD1, FOSL2, MERTK, CD36, FKBP5, HLA-DPB1, GRAMD1B, ANXA3, NOP58, TMPO, CDCP1, ASPH, CHAF1A, VAT1, ITGAX, GADD45B, MS4A7, ELL2, PSAP, CD200, IL2RA, SLC15A4, MGP, TES, COTL1, CCND2, F3, S100A11, MCM6, BUB1B, CLEC4E, YWHAH, IER3, MMD, SAV1, SAMD9, OFD1, CCDC170, PRMT9, YBX3, NME4, OXSR1, C1QB, GPR84, MET, CD300E, HLA-DQB1, RAB9A, ZNF891, CLEC10A, ZBTB38, CENPU, SLCO5A1, S100A9, NFKBIZ, CLSPN, PLAU, GSTP1, TNFSF9, TPSB2, GIMAP7, MARCO, TRIP10, FBP1, GPRIN3, DST, CCL4L2, CORO1A, CKS2, PI3, CD14, KIF14, TUBB2A, GPR137B, TM4SF19, CYB5D1, RAB40B, PHEX, IGFBP4, ISG15, TSPAN4, LCOR, CDCA8, CALHM6, TNFSF14, TROAP, CD274, OPN3, SRSF7, CD80, IER5L, CD209, RHOH, C1orf21, TMEM176B, ACTB, ACP5, SPRED1, NKG7, SRGAP1, OAS3, CXCL10, CXCR2
Column: 41467_2023_43980_MOESM4_ESM.xlsx-Figure_6-Figure_6c
Caption: Source Data

Genes (13): CCR7, IRF1, KYNU, IL1B, IDO1, CCL5, IL6, CD40, CXCL9, CXCL10, CXCL11, IL1A, IRF5
Column: 41467_2023_43980_MOESM4_ESM.xlsx-Figure_6-Figure_6j
Caption: Source Data

Genes (33): CCL24, CD200R1, CCL18, IL10, VEGFB, CLEC7A, CCL13, CSF1R, IL4R, TNFSF8, MMP9, CCL20, FASLG, VEGFA, CCL4, IRF4, TGFB3, VEGFD, CCL22, CD163, MMP14, CTSB, TNFSF12, EGF, TGFB2, VEGFC, FN1, MARCO, LYVE1, CCL17, MMP19, TGFB1, CTSD
Column: 41467_2023_43980_MOESM4_ESM.xlsx-Figure_6-Unnamed_20
Caption: Source Data

Genes (1595): DNER, F2RL2, PMP22, NIBAN1, UTRN, LCN6, RCAN1, KRT7, GNA15, RELN, THSD7A, BCAT1, ABCA1, VGLL3, SOX10, SRPX, CREB3L1, LRRN4CL, BNIP3, FXYD1, GBP4, HIPK2, ITGB4, JAG1, KRT8, CD34, STEAP2, HOOK1, ANGPT2, HSPA1A, SELENOM, IRS2, SLC6A6, KRTDAP, NECTIN3, ATP6V0A4, SSH1, COL11A1, PCDH18, IRF6, CXCL2, CKB, CNKSR3, IL32, CES1, MRC2, TMEM45A, BCL2L11, FSTL1, PLAT, KRT10, CSF3, SORBS1, ASS1, GRB10, CD9, APOL6, ACTG2, HLA-DRA, ADAP2, ZNF750, HTRA1, EGFLAM, C1QTNF1, SLC39A14, SLC39A8, H4C3, MMP11, PPP1R14A, HES4, FLNB, AEBP1, PDE1A, ADRA2A, ADGRE2, PDLIM3, ASRGL1, VWA1, SLC7A1, DNM1, MAP1A, EPB41L2, DDR1, PHLDA1, HEY1, TAMALIN, CAVIN2, CHN1, TUBA1A, NRN1, PDE4DIP, CCDC3, NKD2, DES, DSG1, PMEPA1, ITGA6, KCNN4, TFF3, COXFA4L3, SCEL, KDM5B, ATP13A3, SBSN, DEFB4A, RARRES2, GAS7, CCL4, RIN2, PCDH12, SYNPO, POU2F2, SEMA3C, MX2, SGIP1, SYT1, BMP8A, SEPTIN11, SLC38A1, SPINK6, FABP5, COL3A1, DSG2, AKR1B10, ITGA2, HLA-DQB1, SEMA3G, LDB3, NEBL, THBS2, JAG2, FDCSP, STEAP1, SLC22A4, DUSP1, LTF, MYO10, LOXL1, HAS2, CALB2, TFAP2A, IL1B, EDN1, SHE, CCDC71L, HEG1, GPC3, BHLHE40, LRATD1, PCDH9, LAMB3, ABL2, RUNX1, CLDN10, PRXL2A, ISG15, KCNAB1, MME, TMEM158, FXYD6, DYSF, NCKAP5, NR4A3, TENT5A, GSTP1, HES1, TMEM154, GIMAP6, BMX, PDGFD, SHC3, CLSTN2, NID1, SFRP1, ITGA8, RFLNB, NREP, SYNE2, HSPA6, CDKN1C, PMEL, ETS2, CEMIP2, EMCN, RASD1, NOVA1, PLTP, GAS1, EPS8, SPINT2, PALLD, TPM2, RASGRP2, SCARA5, MYC, RASSF9, CPXM2, SOX18, ELL2, UGCG, S100A13, EFNA1, SLCO2A1, CYGB, COL27A1, MMP2, SOCS3, LHFPL6, LRRC15, FOXS1, CASP14, GADD45G, ERRFI1, NDRG2, HOXD9, C5orf46, HPGD, KIAA0040, ADAMTS5, GPX3, ADIRF, ALDH1A3, EIF4A3, SPRR1B, TSPAN5, CD55, MYLK, ZFAND2A, SOX9, PLEKHA4, PPL, MAFB, GPR15LG, TRIB1, FST, BICC1, EGR1, ITGBL1, ADAMTS9, MGAT4A, TSPAN18, TP63, HMGA2, HSPA2, HLA-DPB1, GPRC5C, ECM2, DNASE1L3, TRPC6, SPRR2E, STK32A, EFEMP1, CD200, GREM1, S100A1, ROBO2, TNFRSF10D, HTRA3, PECAM1, TUBB2A, PEG10, RASL12, S100A16, PDK4, IL33, CCL28, RAMP2, CNFN, RHOU, CLDN4, LAMC2, AOC3, ANXA1, STAT1, GDF10, NCCRP1, PLOD2, SPECC1, ATF3, TMPRSS2, RASA4, CLCA2, SLC13A2, SACK1B, TMEM213, STEAP4, RUNX3, BBOX1, HSPB8, MCTP1, COL16A1, CXCL12, CXCL14, ZNF385D, MYOCD, ZFHX3, PLA2R1, HYAL2, IFIT2, PHLDA2, CCN3, FAM110D, STAC2, CYTL1, CYSRT1, SFRP4, MAST4, GGT5, CA2, ARAP2, S100A2, NFIB, KLF5, TSC22D3, SEMA3A, PXDN, SOX4, FCN3, ITPKC, ARL4C, TLL1, AHNAK2, MGST1, GPIHBP1, APOBEC3A, VSTM4, WNT5B, ARL15, EGR3, PLIN2, SYNJ2, PDGFA, SNCAIP, RHOB, SCN3A, CHI3L2, CEBPD, RAB31, GFPT2, PLEKHA5, BCL2A1, GLIPR1, C2CD4B, SOX17, SLC25A4, SOD3, CRIP1, CYSLTR1, PRSS12, RASIP1, FRMD6, LHX6, SEMA4A, RAB25, PTPRF, SCN4B, VEGFA, BMP2, CCL3, CDH3, GNG11, SAA2, ENPP1, CREB5, GJC1, UNC5B, SNORC, AOX1, PLPP1, SEZ6L2, COL13A1, PTP4A3, PROX1, CRIM1, TMEM176A, BMP8B, S1PR3, CD300LG, KLK7, ATP1A2, SYNPO2, SERPINB5, COL17A1, TNS4, ID1, SERPINE1, LY6D, LOX, C6orf132, PDE2A, MFAP2, ACE, ACSL1, CSPG4, BMP4, CFB, COL14A1, HEYL, CAPNS2, SMOC2, SEMA5A, IL1R2, WARS1, CHMP4C, GEM, COL7A1, PTGS1, NFKBIZ, TUBB2B, MUSTN1, CD248, H2AZ1, CLEC14A, PTGDS, NOTCH3, FNDC1, SPARCL1, KDELR3, ANO3, GJB6, PODXL, SAA1, CDH5, ZFP36, LMO4, TUBA1C, SULT2B1, OCIAD2, RND3, IL11RA, SERPINF1, F5, IGFBP5, COL1A1, F3, TCIM, MECOM, LMO7, CDKN2B, FHL5, TSPAN8, CD74, S100A8, SPINK5, MYL9, LAD1, IFI44L, CHCHD10, COL6A3, ADAMTS1, SOCS1, NEXN, KLK11, BCAM, MFAP4, CRABP1, TFCP2L1, RGS5, DIO2, RHOQ, NEDD9, RRAD, SLC29A1, FAT4, TGIF1, TMEM178A, RAI14, DOC2B, ADAMTSL2, ENTREP1, MT1G, TM4SF18, ZNF331, IL1RN, PRKG1, IGFL1, DEPP1, ENC1, PDZK1IP1, MT1M, NPY1R, SCGB2A2, CITED4, CA12, PLPP3, NR4A2, NEDD4L, CDKN1A, IGSF3, SDK1, FAM89A, SYTL2, PDE5A, CERCAM, CD93, KRT6C, A1BG, APOLD1, LPAR1, GUCY1A1, LIF, MDM2, ADGRG1, SAMD4A, S100A9, CRYAB, FSCN1, AXL, XAF1, TC2N, TIMP2, YPEL2, LGI4, DDR2, IER3, AZGP1, COL4A1, ASPN, SAMD5, SCN9A, NBL1, TMEM119, TBX3, SFN, SLIT2, GLT8D2, ANTXR1, FAM43A, LTBP2, ISYNA1, PREX2, CLEC3B, KRT6A, PCDH17, RDX, PI15, CKS2, MEF2C, ALDH3A1, HOPX, SLC16A3, KRT75, SOX7, TSPAN11, FOSL1, NSG1, ARHGAP15, AREG, NR2F2, LMCD1, GJB2, MATN2, AIF1L, RGCC, LTC4S, NUAK1, IQGAP2, AQP5, MMRN2, APOE, TWIST1, CCND2, MAF, CLDN5, ADRB2, LRRC32, ATP2A3, PCDH19, HSD11B1, SLC7A2, SRPX2, ARL4A, ISLR, SEPTIN4, TXNIP, EMILIN1, DLX5, CAV1, CTSS, PRRX1, TDO2, CGNL1, CSTA, FGFR1, TMEM47, DKK3, LTBP1, LCN2, CTHRC1, ADISSP, DBI, DNAJB1, FAP, SMOX, RERG, MRC1, TXNRD1, CD82, DLL4, ROBO1, DUSP6, CSTB, LRRC8C, CEBPB, SERPINI1, IRF1, MYH11, SPRY2, NRG1, FBLN5, PTPRE, ITGA7, GPRC5A, MASP1, EMID1, SAT1, ADM5, NPR1, PRRX2, CLIC5, DST, CRYBG3, MMP7, RAMP3, CADM3, PIEZO2, CNTNAP3B, FAT1, TSC22D1, FAM20A, GABRP, FGL2, RCSD1, CALCRL, PDZRN3, IVL, RASSF2, UPP1, ELN, SIPA1L2, MPZL2, S100B, ZEB2, RUNX2, PTPRZ1, SCARB1, TGFBI, LIMCH1, HMGCS1, SLC1A3, FABP4, ID3, FAM13C, SLC2A3, SGMS2, COL6A2, ALDH2, PRELP, MRPS6, L1CAM, ABCA9, FGFR2, BST2, GALNT5, CCL20, CDH1, SOSTDC1, S100P, MYO1B, PREX1, IRX4, SLC5A3, COL10A1, ADAM15, GIMAP7, SAMD9L, IL1R1, ISG20, MMP19, CALD1, SNAI2, FOSB, BTNL9, INPP4B, TINCR, CKMT1B, PLAUR, NMU, LYVE1, BPGM, CTSK, LAMB1, PLXNA2, COL12A1, ERG, SERPINB3, DUSP10, NR4A1, ANK3, CLMN, NUPR1, SERPINA3, GLRX, DACH1, MGP, MX1, KANK2, NOSTRIN, LUM, MCF2L, EZR, SSPN, VCAN, EREG, TTYH1, CCND1, ENPEP, KLC3, JDP2, DCLK1, C3, COL21A1, ZFP36L2, TMEM54, NT5E, CCL21, CXCL3, GXYLT2, APLNR, SYNM, ROBO4, LAMC3, SCARA3, CERS3, ATP1B2, CD4, COL18A1, FAM25A, BTG2, RND1, TPBG, A2M, RBP7, LY6E, RGS10, MGLL, PI16, SLC26A2, ENTPD3, IGFBP7, ACTA2, TNFRSF12A, B4GALT1, BNC1, CDC42EP3, CLEC11A, COX4I2, AQP1, UCP2, AGT, FBN1, CRLF1, SSC5D, ATP1B3, GADD45B, LYPD3, SPON2, S1PR1, CKS1B, THY1, INHBA, KRT19, EFHD1, TM4SF1, CYP7B1, F2R, PLVAP, RCAN2, STAB1, TESC, HAPLN3, ADAMTS12, SHANK3, IL34, RERGL, CYB5D2, PRKAR2B, FRMD4B, LBH, AVPI1, HGF, EPGN, PKP3, EGFR, ADGRL3, SFRP2, CPM, DSP, G0S2, CASQ2, PROM1, FGFBP1, LOXL2, RAB3C, ODC1, F2RL3, UGDH, ANPEP, CCL19, NHERF2, MEDAG, SERPING1, TOB1, S100A14, EPCAM, NUDT4, CTSH, LAMA2, S100A7A, SDC4, B3GNT5, NEURL1B, PTN, LMOD1, NCALD, SUSD2, CCBE1, IGFBP6, BIRC3, TWIST2, NINJ1, STC1, WFDC1, TIMP1, PLXNC1, PARD6G, IL18, PTGER1, CLMP, IL24, SOCS2, IRAG1, JUP, HLA-DQA2, DOCK4, ECRG4, PLXDC2, PLK2, FAM167B, IGFBP2, ELAPOR1, TEK, PLAC9, SPOCK1, MALL, ITGA1, H1-2, EFNB2, DPT, SESN3, GLDN, TMOD2, TPPP3, SCG2, IFI27, PLEKHS1, SUSD5, TNFSF10, TIMP3, EXOC3L2, EN1, ZBTB7C, DAPL1, CHRDL1, TIPARP, CCDC69, VAV3, TBX2, CXCL8, RAMP1, SMIM3, DCBLD2, PRNP, OLFM2, NQO1, KLK10, PAG1, EVA1A, TSPAN2, DUSP4, RGS3, WNT2, PCOLCE, TIPE1, STMN2, ITGA5, IFFO2, KRT14, DMKN, C19orf33, EPB41L3, ACAN, CYFIP2, CALML3, OLFML3, P2RY14, HSPA1B, LRP1, SELENOP, BGN, CSF1, MT1F, COL4A2, CYP1B1, CCL14, CCN5, TNFRSF6B, BASP1, KHDRBS3, SLURP2, PHGDH, CALML5, SOD2, HOMER2, COL1A2, GUCY1A2, OGN, PYCARD, MAP3K7CL, NPR3, HHEX, PLSCR4, HES2, COL8A2, PRCP, PARP14, COLEC12, CNN1, AKAP12, PYCR1, POSTN, CD14, SRGN, SORBS2, SERPINB1, GSN, COBL, GALNT1, PAPPA, GASK1B, FTL, CTNNBIP1, SLURP1, PERP, ZNF503, LMO2, DCN, EGR2, SEMA3D, HSPH1, ESAM, HRH2, VAMP8, BARX2, ANXA3, FGF2, CDH13, FNIP2, RCN3, SPON1, LYPD1, GUCY1B1, VWF, PDE4B, ANGPTL2, NCOA7, ADAMTS6, DSEL, PIK3R3, ADAM12, COL8A1, S100A12, MT1A, IL3RA, KRT5, PELI1, IL20, DHCR24, PIK3R1, SULF1, LAMA4, C1S, LGALSL, AKR1C1, PTGER4, SOX15, MMP3, HLA-DMB, CSF2, ITGB8, SPRR2A, TENM2, MYO5A, NTN1, ICAM4, TUBA4A, HMCN1, SMIM22, SERPINB13, COXFA4L2, LPL, SLC6A14, MDK, CTSC, CD36, KDR, PNP, TNXB, CTSF, DIRAS3, RHOBTB3, FAM107A, KCNK5, CDH6, CDCP1, NECTIN4, HLA-DRB1, TMEM40, CRISPLD2, INHBB, PPP1R12B, FOXC2, EGFL7, BMPR2, SLC39A6, CCDC102B, VSNL1, GPR4, PTHLH, GFRA1, LIFR, DSC2, RSAD2, ZG16B, HECW2, SMAD6, SMAD1, PDK3, NOTCH4, IFIT1, DEFB1, ADAMTS4, CCL23, BCL11B, GPRIN3, THBS4, FHL2, CXADR, COL23A1, SGK1, MCAM, PHACTR1, RGS2, ESM1, TRPS1, FMO2, VASN, MSX1, MYCT1, H2AC6, H1-4, MT1X, SERPINB4, OLFML2B, CST3, MARCKS, PTGFR, COL6A1, CCL8, F10, GALNT15, FN1, TSTD1, HBEGF, EPB41L1, DOCK9, TNFRSF21, LDB2, PKP1, CTSL, EBF2, CEMIP, PTGES, CSRP1, FBXO32, PIM1, TNFRSF4, RELL1, EXPH5, JUN, DUSP5, FILIP1L, PI3, SNAI1, IRX2, TUBA1B, PTX3, CDA, HERC5, GJA5, STOM, FBLIM1, NRARP, PRSS23, MRGPRF, PKHD1L1, ARHGAP42, THBD, ABCA10, MTHFD2, AKR1C2, PPP1R14C, S100A7, LIMS2, NES, NID2, PLXDC1, RALGAPA2, CBR1, RAB3B, MPP7, SPRR2D, COL5A3, ANGPT1, KLF4, ARHGAP24, ABI3BP, KRT16, FOS, SERPINB2, SH3BP5, CXCL1, PLEKHH2, TP53AIP1, EDNRB, ARHGAP29, ANO1, KIF26B, HSPA5, TNFAIP8, GBP1, KLF6, HSP90AA1, SNX10, NTM, MXRA5, CHRM3, STXBP6, PDLIM4, CBR3, DDIT3, PRPH, INSR, SPRY4, MITF, FIBIN, FADS1, P4HA2, SGPP2, IGFBP4, CCN4, THBS1, CDH19, TNFAIP3, C1R, SPTSSB, CTNNAL1, ABLIM1, ATP1B1, SDC1, ICAM2, CAMK2N1, MFSD12, COL5A1, PPP1R1B, TNFRSF19, STMN1, LITAF, HCAR3, TNFRSF11B, MYRIP, SEMA6B, CSF2RB, FAM124B, RSPO3, ST8SIA4, SNCG, SPNS2, BHLHE41, ARRDC3, DSG3, PLN, NET1, COTL1, TNC, MMP14, ICAM1, C11orf96, STK17B, PIP, ACKR4, KCTD12, TMEM176B, NECTIN1, DDIT4, FKBP1A, SVEP1, ID4, PCSK5, FILIP1, TINAGL1, DCD, PLPP2, MBP, IGFL2, NPNT, PTGFRN, CA6, F8, CCN1, FAM20C, S100A6, ANGPTL4, SGCD, MMRN1, RIPOR3, KRT17, ITGA11, LSP1, ACKR3, CFD, NPDC1, KRT18, IFI6, SCGB1D2, LXN, ADGRL4, FBLN2, TSPYL2, RAB11FIP1, FGD5, FTH1, QPCT, SLIT3, EMP3, ALDH1A1, SOS1, GAL, COPZ2, C1QTNF4, CLIC3, C1QTNF6, NEFM, SLC20A1, ANKRD37, ERBB3, SPHK1, IL11, EGFL6, ADGRF5, GPM6B, GPNMB, CPE, MIA, PCDH7, ELF3, ENTPD1, CAPG, OR51E1, PDGFC, NPTX2, CYBA, PALMD, IMPA2, PDGFRA, ALCAM, PSD3, APCDD1, MET, MEOX1, TGFB2, IL6, ITM2A, CD24, PTPRB, GPX2, MICAL2, FRZB, PHLDA3, PLA2G2A, MFAP5, FLT4, ABCC9, BAMBI, FSTL3, TFAP2C, PODN, HLA-DMA, RGS16, TUBB3, DIPK2B, MAL2, PTTG1, NNMT, FXYD3, APOC1, S100A3, CD44, CSRP2, RNASET2, NEGR1, IVNS1ABP, LDLR, KCNJ8, CDH11, EHF, COL15A1, CRHBP, ADCY4, PLCB1, KCNE4, ECM1, SYTL1, SPARC, ARL4D, PDE3A, ARHGDIB, TNFSF9, BMP6, RAB32, MMP1, KCNN3, ANK2, MFGE8, ALPL, PIM3, SPRY1, FHL1, GIMAP8, HSPG2, TNFAIP2, LGALS7, SLC14A1, SHROOM4, PLAU, DSC3, ENPP2, TIFA, SELP, RALGPS2, SSTR2, REM1, TSPAN13, CST6, HMGA1, CAP2, FMO3, LAMP3, FMOD, RBP1, LYPD5, PTGER3, EDNRA, MARCKSL1, PDGFRB, MSC, PGM2L1, FLT1, PDGFB, ADAMTS2, DEPTOR, SLC2A1, GLYATL2, PGF, MGST2, LGALS1, DNAJB4, AQP3, CLDN11, UACA, POLR1F, LRRC26, NFATC2, FBLN1, PMAIP1, CCN2, WEE1, HSPB1, TPD52L1, GLIS3, NTRK2, RASGRP3, CENPU, NAMPT, KRT15, ITIH5, GATA2, CYYR1, IGFBP3, SELE, PLCB4, RORA, GIMAP4, PPIF, CCL11, PLLP, GCNT2, EFEMP2, KANK3, IGF1, KLK8, IFIT3, ADM, TFPI, DSE, TAGLN, NR2F1, FAM162B, KLHL23, SERTAD4, CRABP2, KRT6B, MT2A, CLEC2B, CCL2, RAB38, PTK7, GBE1, RIPK2, CYP26B1, CLDN3, PDCD4, ENG, TRIM29, EGLN3, ID2, EDIL3, RNASE1, KRT23, IRF8, GLUL, HSPB6, MXRA8, CLU, HIGD1B, COL5A2, SLC7A5, PDPN, FERMT1, TSPAN7, CH25H, VEGFC, LINGO1, TGM2, TMEM88, CTSB, RHOD, IER2, PCSK1, C1orf54, TGFB3, PID1, ABCA8, ACP5, FOXQ1, LRRC17, CDH8, MAP3K20, ANGPTL1, SLPI, VCAM1, BNC2, NFKBIA, RBM47, C12orf75, RHOJ, GAPDH, PRG4, PLPPR4, OSR2, SSUH2, STAB2, SLC12A2, GJA4, TACSTD2, BCL6B, SEMA3F, AFAP1L1, JAM2, HLA-DQA1, PAPSS2, COMP, RPS6KA2, CPXM1, RASL11A, OLFM1, AVPR1A, TYMP, DYRK3, DGKD, GJA1, ITPR2, NRP2, APOD, PFKFB3, GADD45A, RHCG, EMP1, AARD, PRDM1, HMOX1, S100A10, SNCA, S100A4, CLDN7, OVOL1, INSIG1, POU3F1, CX3CL1, CP, VSIG10L, SLN, PARM1, VIT, SERPINA5, IGF2, SDC2, WNT5A, TNFAIP6, ADRA2C, CCDC80, SERPINE2, CELF2, MT1E, SCD, IER5L, SPINT1, LAPTM5, MFSD2A, PITX1, PRSS3, FLRT3, ITGB5, TIE1, CFH, MEGF10, CXCL6, ACKR1, HLA-DPA1, CSRNP3, RAPGEF5, LGALS7B, TENT5B, CLDN1, PKP4, TPM1, LGALS3BP, TLR4, PTGS2, TACR1, LTBP4, ECSCR, MAP1B, IL36G, KRT1, FAM107B, DUSP14, HAS1, RAP2B, GCHFR, GAS6, KLF2, ELF5, MSX2, RHOV, CFI, FGF7, LURAP1L, ZFHX4, PDGFRL, HMGB2, MAPK13, PCLO, NOS3, CRCT1
Column: 41467_2023_43980_MOESM4_ESM.xlsx-Figure_7-Figure_7d; 41467_2023_43980_MOESM4_ESM.xlsx-Suppl_Fig_14-Supplementary_Figure_14d
Caption: Source Data

Paper: PMC10709603 (part 2 of 3)
